Gene lists read by software from the paper's tables and supplementary files (Rummagene). Names were converted to human gene symbols, whatever the organism studied; row order is not kept.

Genes (6): RPS26, RPS17, RPS19, RPS15, RPS23, RPS28
Column: 13071_2022_Article_5611.nxml--Animal_data
Caption: in samples collected from the 10 snakes sampled after 6 h up to day **2**  Afoxolaner concentrations in plasma of 10 sampled snakes in four time pointsSnake IDS01S06S07S08S15S17S19S23S26S28

Paper: PMC9825044
